Paper: PMC10291128 (part 4 of 5)
Source: Rummagene, which extracts columns of genes from supplementary tables. Genes are given as human symbols even where the study used another organism, and not in the table's order.

Column: Table_6.xlsx-Nerve_Tibial-Unnamed_1
Caption: Click here for additional data file
Genes (68): PCTP, MICA, PBX2, LST1, CYP21A2, HLA-DOB, VARS1, CCHCR1, MSH5, TCF19, HLA-A, PPP1R18, WHR1, HLA-DRA, AGPAT1, LSM2, HLA-DQB2, PPP1R11, BAG6, HSD17B8, DXO, HLA-DQA2, ABCF1, C4B, HLA-B, PSMB9, EGFL8, BTNL2, MDC1, HLA-G, TAP2, SKIC2, PSORS1C1, HLA-DQB1, RNF5, HLA-DRB5, TRIM39-RPP21, PSMB8, PSORS1C2, C4A, HSPA1B, RPP21, VPS52, LTA, VARS2, PRRT1, POU5F1, AGER, TRIM26, PRRC2A, LY6G5B, BRD2, LY6G5C, MUCL3, ZFP57, GABBR1, AIF1, NOTCH4, ZBTB22, FLOT1, HLA-DQA1, ATF6B, TAPBP, DDX39B, HLA-C, MICB, ATP6V1G2, HLA-DRB1

Column: Table_6.xlsx-Ovary-Unnamed_1
Caption: Click here for additional data file
Genes (23): CYP21A2, HLA-DQA2, ATP6V1G2, HLA-DQB1, HLA-DRB5, HLA-G, HLA-C, BAG6, PSORS1C1, BTNL2, HLA-DQB2, AGER, HLA-DOB, HLA-A, NOTCH4, LY6G5B, HLA-F, TAP2, CCHCR1, ZFP57, HLA-DQA1, PSORS1C2, HLA-DRB1

Column: Table_6.xlsx-Pancreas-Unnamed_1
Caption: Click here for additional data file
Genes (39): HLA-C, PSORS1C2, HLA-DQA1, HLA-F, PBX2, C4B, HSPA1L, ABHD16A, HLA-DRB5, HLA-DMA, NOTCH4, HLA-DRB1, HLA-DQA2, PSORS1C1, POU5F1, SKIC2, MICA, TCF19, HLA-DQB1, TAP2, PRRT1, HLA-DOB, SLC44A4, PSMB9, RNF5, HLA-B, LY6G5B, ZFP57, HLA-A, HLA-DQB2, VARS2, TRIM26, HLA-G, VWA7, CCHCR1, TRIM31, ATP6V1G2, ATF6B, ABCF1

Column: Table_6.xlsx-Pituitary-Unnamed_1
Caption: Click here for additional data file
Genes (29): PSORS1C1, POLR1H, CYP21A2, HLA-DRB1, HLA-DQB1, HLA-A, VARS2, HLA-B, CCHCR1, ATP6V1G2, HLA-DQA1, LY6G5C, TAP2, POU5F1, NFKBIL1, HLA-DQA2, HLA-DQB2, C6orf15, HLA-C, TNF, HLA-DOB, ZFP57, MICA, C4B, FLOT1, HLA-DRB5, TCF19, PSORS1C2, LY6G5B

Column: Table_6.xlsx-Prostate-Unnamed_1
Caption: Click here for additional data file
Genes (28): PSORS1C1, VARS2, CCHCR1, PSORS1C2, C4B, FKBPL, HLA-C, HLA-B, HLA-DQA1, HLA-DQB1, HLA-DOB, HLA-DQA2, MICA, NOTCH4, HLA-G, MSH5, LY6G5B, POU5F1, ZFP57, HLA-DQB2, HLA-DRB5, HLA-DRB1, ATP6V1G2, MICB, TAP2, ATF6B, LY6G5C, CYP21A2

Column: Table_6.xlsx-Skin_Not_Sun_Exposed_Suprapubic-Unnamed_1
Caption: Click here for additional data file
Genes (64): HLA-A, MSH5, HLA-DPB1, HLA-E, VARS1, NELFE, FKBPL, EHMT2, LY6G5B, HLA-DMA, C4B, HLA-C, CCHCR1, WHR1, HLA-DQB1, ATP6V1G2, TRIM31, HLA-DRB1, HLA-DRB5, CSNK2B, ABCF1, PSMB9, PPP1R11, HLA-DOB, WDR46, LY6G5C, HLA-DQB2, NRM, SKIC2, HLA-B, ZFP57, MDC1, HLA-DQA1, HLA-F, NFKBIL1, TCF19, HLA-DRA, CYP21A2, HLA-G, C4A, CDSN, MICA, LY6G6C, SLC44A4, MICB, POU5F1, PRRT1, TRIM15, DDX39B, TAP2, AGER, HLA-DQA2, GPANK1, POLR1H, RNF39, LST1, ABHD16A, NOTCH4, VARS2, C6orf15, SYNGAP1, MPIG6B, ATF6B, PSORS1C1

Column: Table_6.xlsx-Skin_Sun_Exposed_Lower_leg-Unnamed_1
Caption: Click here for additional data file
Genes (67): HLA-DQB1, C6orf15, LY6G5B, MPIG6B, ABHD16A, HLA-A, RNF39, VARS2, FLOT1, TRIM31, CDSN, AIF1, MDC1, PBX2, PSORS1C1, NRM, VARS1, SKIC2, POU5F1, WHR1, C6orf47, HLA-G, HLA-DRB1, HLA-B, NOTCH4, GPSM3, HLA-DQB2, ABCF1, PRRC2A, HLA-F, GNL1, C4A, NELFE, HLA-DRB5, HLA-DMA, TRIM15, RNF5, CYP21A2, SYNGAP1, DDX39B, LY6G5C, TAP2, CCHCR1, TCF19, BAG6, HLA-DOA, HLA-DRA, ZFP57, HLA-DQA1, ATF6B, PPP1R11, HLA-C, HLA-DQA2, AGPAT1, C4B, FKBPL, EHMT2, AGER, MICA, C2, GPANK1, PSORS1C2, HLA-E, ATP6V1G2, PRRT1, MICB, HLA-DOB

Column: Table_6.xlsx-Small_Intestine_Terminal_Ileum-Unnamed_1
Caption: Click here for additional data file
Genes (26): BTNL2, CYP21A2, POU5F1, CCHCR1, HLA-DQB1, RPS18, NOTCH4, LY6G5C, HLA-G, HLA-DQA2, HLA-C, PSORS1C2, TAP2, HLA-DRB1, LY6G5B, ZFP57, PRRT1, HLA-DRB5, HLA-DQA1, PSORS1C1, HLA-DQB2, TCF19, ATF6B, MICA, SKIC2, HLA-F

Column: Table_6.xlsx-Spleen-Unnamed_1
Caption: Click here for additional data file
Genes (35): POLR1H, LY6G5C, C4B, NEU1, SKIC2, CCHCR1, HLA-DRB5, PSORS1C2, VARS2, CLN8, LY6G5B, TCF19, NOTCH4, ATP6V1G2, HLA-B, RNF5, HLA-DQA2, HLA-DOB, HLA-DQA1, PSORS1C1, HLA-F, HLA-G, MDC1, HLA-DQB1, DDAH2, TRIM26, ZFP57, HLA-DRB1, HLA-C, HLA-DQB2, MICA, C4A, MICB, TAP2, POU5F1

Column: Table_6.xlsx-Stomach-Unnamed_1
Caption: Click here for additional data file
Genes (36): SKIC2, HLA-DOB, HLA-DRB1, HLA-DQB2, ZFP57, HLA-DRB5, CCHCR1, ABCF1, ATP6V1G2, PSMB9, HLA-DQA2, LY6G5B, VARS2, CYP21A2, HLA-DQA1, HLA-A, MICA, HLA-G, HLA-C, HLA-F, MDC1, NOTCH4, HLA-DQB1, HLA-B, POU5F1, NRM, MICB, PSORS1C2, TAP2, AGER, BAG6, PSORS1C1, LY6G5C, C4A, HLA-DPA1, ATF6B

Column: Table_6.xlsx-Testis-Unnamed_1
Caption: Click here for additional data file
Genes (47): HLA-F, C4A, HLA-G, C4B, HLA-B, HLA-DQA2, NFKBIL1, CYP21A2, TAP1, ATP6V1G2, C2, PSORS1C1, CLIC1, HLA-DQB1, HLA-C, TSBP1, VWA7, SKIC2, CCHCR1, HLA-DQB2, AGER, NOTCH4, HLA-DRB1, HSPA1B, TCF19, PSORS1C2, LY6G5B, HLA-DOB, RNF39, POU5F1, LY6G5C, MICA, HLA-DRB5, VARS2, TRIM26, TRIM31, TAP2, HLA-DQA1, TRIM40, ZFP57, LTA, EHMT2, MICB, PRRT1, HLA-A, PRRC2A, AIF1

Column: Table_6.xlsx-Thyroid-Unnamed_1
Caption: Click here for additional data file
Genes (68): ZFP57, HLA-DOB, C4B, TCF19, ATP6V1G2, SKIC2, HLA-F, NOTCH4, MPIG6B, RNF5, TAP2, HLA-DMA, LY6G5C, HLA-DQA2, VARS2, HLA-DQA1, HLA-DQB2, C2, TRIM31, WHR1, PRRC2A, DDX39B, MICA, HLA-DQB1, HLA-DRB1, SFTA2, CCHCR1, NELFE, POLR1H, NEU1, ZBTB12, AGPAT1, PSORS1C1, RNF39, HLA-DRB5, CYP21A2, HLA-A, VWA7, HLA-DOA, TRIM39-RPP21, FLOT1, SLC44A4, DDAH2, RPP21, ABCF1, EHMT2, CSNK2B, NRM, ABHD16A, ATF6B, GPANK1, PRRT1, HLA-C, BRD2, PBX2, PSMB9, POU5F1, DDR1, PSORS1C2, HLA-B, HLA-G, MICB, LY6G5B, LTA, MSH5, PPP1R11, HLA-DRA, C4A

Column: Table_6.xlsx-Uterus-Unnamed_1
Caption: Click here for additional data file
Genes (14): ZFP57, HLA-DRB5, HLA-DQA2, HLA-B, ATF6B, CCHCR1, HLA-DQB1, HLA-DQA1, ABCF1, HLA-DOB, HLA-DRB1, HLA-C, PSORS1C2, HLA-DQB2

Column: Table_6.xlsx-Vagina-Unnamed_1
Caption: Click here for additional data file
Genes (17): PSORS1C2, HLA-DQA2, HLA-DQA1, BTNL2, HLA-DQB2, HLA-DOB, POU5F1, HLA-C, PSORS1C1, HLA-DRB5, HLA-DQB1, NUDT1, NOTCH4, CYP21A2, HLA-B, ZFP57, HLA-DRB1

Column: Table_6.xlsx-Whole_Blood-Unnamed_1
Caption: Click here for additional data file
Genes (63): DDAH2, LY6G5C, TAP2, TRIM10, HLA-A, TAP1, LST1, NELFE, PRRC2A, POU5F1, PBX2, HLA-DQA1, DDR1, CSNK2B, ATP6V1G2, LY6G5B, AGER, SKIC2, HSPA1B, VARS2, SLC44A4, PPP1R11, MOG, PRR3, TRIM26, HLA-DRB5, HLA-DOA, C4B, ATF6B, HLA-C, BAG6, HLA-DRB1, MICA, HLA-G, CYP21A2, TNXB, C2, HLA-DQA2, ZFP57, CLN8, NOTCH4, HLA-DOB, MSH5, HLA-B, HLA-DQB2, ZBTB12, PPT2, HLA-F, HLA-DQB1, PSMB9, FKBPL, FLOT1, TCF19, AIF1, DDX39B, EHMT2, NFKBIL1, MICB, CCHCR1, C4A, RNF5, BAK1, GABBR1

Column: Table_3.xlsx-Sheet1-Unnamed_5
Caption: Click here for additional data file
Genes (40): CD226, LST1, TAP2, HSPA1L, GLIS3, NFKBIL1, C6orf15, MAGI3, ERBB3, ZFP57, C2, PTPN2, CLEC16A, HIPK1, CARMIL1, ANKRD55, PSMB9, SLC17A3, DCLRE1B, SCGN, ZSCAN12, TAP1, TNXB, CFB, HLA-DMA, PSORS1C1, BTN3A1, M6PR, HLA-DOB, TAPBP, SIRPG, MICB, HLA-B, HLA-DOA, ATXN2, UBASH3A, COL11A2, BACH2, POM121L2, IL2RA

Column: Table_9.xlsx-Risk_genes-Supplementary_Table_S4_Significant_genes_of_AD_IBD_and_T1D_detected_by_MAGMA_and_e-MAGMA
Caption: Click here for additional data file
Genes (78): VPS52, DDAH2, NEU1, CLIC1, BAG6, ABCF1, HLA-A, NRM, ZFP57, TRIM40, MICB, FLOT1, AIF1, RPS18, C4A, HLA-G, POLR1H, ZBTB22, HLA-DQA2, WHR1, TAP2, AGER, ZBTB12, CYP21A2, LST1, PSORS1C2, VARS2, SFTA2, RNF39, OR2H2, TRIM26, LY6G6C, LY6G5C, TRIM31, SYNGAP1, HLA-B, BTNL2, MICA, TAP1, HSPA1L, VWA7, HLA-C, HLA-DQA1, BRD2, GPANK1, EHMT2, ATP6V1G2, TRIM27, AGPAT1, HLA-DMA, HLA-DRB5, GABBR1, CCHCR1, PSMB9, PPP1R18, RNF5, NELFE, C4B, PRRT1, TRIM39-RPP21, HLA-F, TNXB, APOM, MPIG6B, MSH5, HLA-E, POU5F1, LY6G5B, PSORS1C1, ATF6B, NFKBIL1, NOTCH4, HLA-DQB2, HLA-DOB, PPP1R11, PBX2, SLC44A4, RPP21

Column: Table_7.xlsx-IBD-e-MAGMA_result-Unnamed_1
Caption: Click here for additional data file
Genes (174): SHROOM1, MEIKIN, KLHDC8B, EHMT2, APEH, C4A, TRIM27, GSDMB, ASCL5, BTNL2, JAK2, MUC1, WHR1, PPP1R11, RHOA, NICN1, PMPCA, P4HA2, GPR25, MST1, HLA-DQB1, TRIM31, NEU1, AGPAT1, HLA-B, HLA-DQA1, BRD2, UBA7, HLA-F, TRIM10, IRF5, CACNA1S, PPP1R18, TAP2, MICA, BSN, PTGER4, AMT, ZBTB12, ENTR1, TRIM40, FLOT1, IL23R, BAG6, NOTCH4, HCN3, RBM6, RAVER1, CDC42SE2, DDAH2, IP6K1, GMEB2, INAVA, RTEL1, GSDMA, DAG1, VWA7, SLC44A4, INSL6, LY6G6C, CH25H, IP6K2, NFKBIL1, YWHAB, TAP1, HLA-DOB, LY6G5B, GNA12, VARS2, PABPC1L, CYP21A2, RPS18, ZBTB22, HLA-DQA2, SEMA3F, WDR6, SYNGAP1, HLA-DRB1, SEC16A, CCHCR1, NKX2-3, DAP, ATP6V1G2, HLA-DRA, HSPA1L, MSH5, TRIM39-RPP21, TOMM34, INPP5E, PSORS1C2, SKIC2, PSMB9, IL12RB2, FDX2, NAV1, HLA-G, MANBAL, NPEPPS, PBX2, CDHR4, ABCF1, GMPPB, DLD, SFTA2, MOG, ORMDL3, SLC25A28, GPX1, CLIC1, PDLIM4, GPSM1, RNF5, ZNF365, OTUD3, TCTA, SLC2A4RG, HYAL3, CYLD, FCRLA, GNAT1, POLR1H, ZGLP1, HLA-DRB5, C1orf141, LY6G5C, PSORS1C1, STMN3, ZFP57, NRM, SLC22A5, ACSL6, AIF1, FNDC1, GABBR1, MPIG6B, TNXB, ABCC2, TSBP1, RPP21, THBS3, LIME1, SLC1A1, AGER, HLA-DMA, NOD2, VPS52, ADAM15, TMCO4, KIF21B, RNF123, ETS2, PRRT1, AMZ1, MICB, MST1R, APOM, POU5F1, GBA1, HLA-E, CARD9, C4B, HLA-C, GPANK1, HLA-A, INKA1, ATF6B, TRIM26, LST1, TTC33, RNF39, HLA-DQB2, ADO, HLA-DMB, OR2H2

Column: Table_7.xlsx-Adipose_Subcutaneous-Unnamed_1
Caption: Click here for additional data file
Genes (47): POLR1H, GPANK1, AGER, CCHCR1, CH25H, MST1, HLA-DQB2, BAG6, AIF1, AMT, C4A, HLA-DRB1, PABPC1L, GABBR1, RBM6, CYP21A2, MST1R, HLA-DRB5, POU5F1, NOTCH4, PSORS1C1, ATF6B, HLA-DRA, ABCC2, ZFP57, TAP2, MICA, HLA-DQB1, IP6K2, PPP1R11, C4B, RNF123, GNA12, HLA-DOB, DAP, GPSM1, LY6G5C, MICB, NICN1, SKIC2, HLA-DQA1, YWHAB, HLA-DQA2, APEH, HLA-A, LY6G5B, VARS2

Column: Table_7.xlsx-Adipose_Viscera-Unnamed_1
Caption: Click here for additional data file
Genes (38): NKX2-3, SEC16A, PSMB9, AMT, ZFP57, POU5F1, LY6G5B, APEH, CLIC1, GNA12, NOTCH4, FDX2, HLA-DQB2, MICB, HLA-DRA, HLA-DOB, TRIM31, CCHCR1, RNF39, HLA-A, HLA-DQB1, HLA-DRB1, PSORS1C1, GMPPB, MST1, C4B, HLA-C, POLR1H, THBS3, HLA-DRB5, NEU1, HLA-DQA2, RBM6, MICA, HLA-DQA1, GMEB2, RNF123, C4A

Column: Table_7.xlsx-Adrenal_Gland-Unnamed_1
Caption: Click here for additional data file
Genes (15): HLA-DOB, TRIM31, MICA, HLA-DQA2, TMCO4, RNF5, ZFP57, C4A, HLA-DQB1, CYP21A2, HLA-DQB2, HLA-DQA1, PABPC1L, IP6K2, OTUD3

Column: Table_7.xlsx-Artery_Aorta-Unnamed_1
Caption: Click here for additional data file
Genes (40): GMEB2, INAVA, CYP21A2, HLA-DQA1, HLA-DOB, MST1, APEH, AMT, PSORS1C1, HLA-DQB1, TCTA, NICN1, TTC33, CCHCR1, VARS2, YWHAB, HLA-DRB5, HLA-DRB1, GPSM1, NOTCH4, HLA-DQA2, RNF5, PPP1R18, ZFP57, TAP1, MICB, C4B, MOG, IP6K2, LY6G5B, MST1R, RBM6, POLR1H, HLA-DMA, RNF123, HLA-DQB2, C4A, HLA-C, RTEL1, HLA-A

Column: Table_7.xlsx-Artery_Coronary-Unnamed_1
Caption: Click here for additional data file
Genes (17): HLA-DRB1, HLA-DQA1, RBM6, HLA-DOB, MST1, C4A, MICB, HLA-A, IRF5, HLA-DQA2, ZFP57, HLA-DQB1, HLA-DQB2, CYP21A2, RNF123, MICA, HLA-DRB5

Column: Table_7.xlsx-Artery_Tibial-Unnamed_1
Caption: Click here for additional data file
Genes (54): CCHCR1, C4A, TAP2, GNA12, IRF5, MOG, RHOA, POU5F1, RTEL1, AGER, RNF123, NICN1, MST1, LY6G5B, HYAL3, RNF5, AMT, INAVA, HLA-DQB1, HLA-DRB5, HLA-C, HLA-DQB2, MICA, TOMM34, BAG6, NOTCH4, ATP6V1G2, HLA-DQA1, IP6K1, SLC22A5, HLA-F, HLA-DMA, IP6K2, HLA-A, POLR1H, PSORS1C1, OR2H2, GMEB2, ZFP57, GPANK1, VARS2, RBM6, HLA-DQA2, YWHAB, CYP21A2, ASCL5, ENTR1, TRIM26, CDHR4, HLA-DOB, SKIC2, MICB, HLA-DRB1, CACNA1S

Column: Table_7.xlsx-Brain_Amygdala-Unnamed_1
Caption: Click here for additional data file
Genes (14): HLA-DQB1, HLA-DMA, HLA-DQB2, HLA-DQA2, INPP5E, HLA-DRB1, DLD, MST1, MICA, HLA-DOB, C4A, PABPC1L, HLA-DQA1, ZGLP1

Column: Table_7.xlsx-Brain_Anterior_cingulate_cortex-Unnamed_1
Caption: Click here for additional data file
Genes (23): MICA, INPP5E, HLA-DRB5, TAP2, C4A, BRD2, HLA-DQA1, HLA-DRA, PABPC1L, HLA-DQB2, GPSM1, ZGLP1, HLA-DOB, HLA-DRB1, RBM6, GPX1, NOTCH4, DLD, HLA-DQB1, RNF123, HLA-F, HLA-DQA2, DAP

Column: Table_7.xlsx-Brain_Caudate_basal_ganglia-Unnamed_1
Caption: Click here for additional data file
Genes (19): LIME1, PABPC1L, MICA, HLA-DRA, C4B, DLD, AMZ1, HLA-DQB2, INPP5E, HLA-DQA2, MST1R, HLA-DRB1, HLA-DQB1, MST1, C4A, BTNL2, HLA-DOB, HLA-DRB5, HLA-DQA1

Column: Table_7.xlsx-Brain_Cerebellar_Hemisphere-Unnamed_1
Caption: Click here for additional data file
Genes (25): MST1R, RNF5, INPP5E, GPSM1, GMEB2, INKA1, HLA-DQA2, CYP21A2, HLA-DQB2, IP6K2, STMN3, HLA-DRB1, DLD, MICB, HLA-DQB1, RNF123, HLA-F, HLA-DMB, SLC1A1, YWHAB, HLA-DQA1, HLA-DRB5, HLA-DOB, RBM6, C4A

Column: Table_7.xlsx-Brain_Cerebellum-Unnamed_1
Caption: Click here for additional data file
Genes (30): RNF5, HLA-DQA1, STMN3, HLA-DMA, IP6K2, HLA-DRB5, CYP21A2, C4A, GMEB2, INPP5E, NOTCH4, RBM6, HLA-DQB2, HLA-DQA2, CCHCR1, HLA-DOB, MST1, MICB, MICA, RNF123, C4B, POLR1H, DLD, GPSM1, HLA-DRB1, HLA-F, INKA1, HLA-DRA, HLA-DQB1, FDX2

Column: Table_7.xlsx-Brain_Cortex-Unnamed_1
Caption: Click here for additional data file
Genes (26): HLA-DQB1, HLA-DQA1, C4B, GPSM1, HLA-DRA, BSN, VPS52, CYP21A2, NOTCH4, HLA-DRB1, MICB, AMZ1, HLA-DQA2, INPP5E, RBM6, MICA, DLD, HLA-DRB5, PABPC1L, C4A, ZBTB22, ZGLP1, HLA-DQB2, BTNL2, HLA-DMA, HLA-DOB

Column: Table_7.xlsx-Brain_Frontal_Cortex_BA9-Unnamed_1
Caption: Click here for additional data file
Genes (20): MICA, HLA-DRB5, NOTCH4, HLA-DRB1, MST1, DLD, HLA-DQA2, HLA-DOB, AMZ1, INPP5E, HLA-DQB2, HLA-DRA, MSH5, RNF5, HLA-DQB1, BAG6, C4A, PABPC1L, ZGLP1, HLA-DQA1

Column: Table_7.xlsx-Brain_Hippocampus-Unnamed_1
Caption: Click here for additional data file
Genes (15): INPP5E, HLA-DQB2, HLA-A, PABPC1L, BTNL2, C4A, MICA, GPX1, HLA-DQA1, HLA-DRB1, HLA-DQB1, MST1, AMZ1, HLA-DOB, HLA-DQA2

Column: Table_7.xlsx-Brain_Hypothalamus-Unnamed_1
Caption: Click here for additional data file
Genes (15): HLA-DQA1, DLD, MST1, HLA-DQB1, HLA-DQB2, HLA-DRB1, C4B, PABPC1L, ZGLP1, INPP5E, C4A, HLA-DOB, HLA-DQA2, MICA, AMZ1

Column: Table_7.xlsx-Brain_Nucleus_accumbens_basal_g-Unnamed_1
Caption: Click here for additional data file
Genes (22): HLA-DQB2, HLA-DMA, RNF123, INPP5E, MICA, MST1, HLA-DRA, POLR1H, RBM6, HLA-DQA2, NKX2-3, HLA-DQA1, C4A, TAP2, BTNL2, STMN3, HLA-DRB5, HLA-DQB1, HLA-DRB1, AMZ1, PABPC1L, HLA-DOB

Column: Table_7.xlsx-Brain_Putamen_basal_ganglia-Unnamed_1
Caption: Click here for additional data file
Genes (14): MICA, INPP5E, PABPC1L, HLA-DQA2, CDC42SE2, MST1, HLA-DQA1, C4A, HLA-DQB2, HLA-DRB1, HLA-DOB, HLA-DQB1, HLA-DMA, AMZ1

Column: Table_7.xlsx-Brain_Spinal_cord_cervical_c-1-Unnamed_1
Caption: Click here for additional data file
Genes (9): HLA-DQA1, HLA-DQB1, C4A, HLA-DQB2, HLA-DOB, HLA-DQA2, HLA-DRB1, MICA, INPP5E

Column: Table_7.xlsx-Brain_Substantia_nigra-Unnamed_1
Caption: Click here for additional data file
Genes (7): HLA-DQA2, HLA-DQB1, HLA-DQB2, MICA, INPP5E, HLA-DRB1, HLA-DQA1

Column: Table_7.xlsx-Breast_Mammary-Unnamed_1
Caption: Click here for additional data file
Genes (25): AGER, MICA, C4A, APEH, RBM6, GMPPB, HLA-DQA2, PSORS1C1, HLA-DQA1, ZFP57, NOTCH4, GMEB2, HLA-DRB5, YWHAB, HLA-DQB2, MST1, HLA-C, HLA-DQB1, MICB, RNF123, HLA-DOB, HLA-DRB1, HLA-DRA, HLA-A, IP6K2

Column: Table_7.xlsx-Cells_EBV-transformed_lymphocyt-Unnamed_1
Caption: Click here for additional data file
Genes (18): MICA, HLA-DQA1, GNA12, ORMDL3, ZFP57, HLA-DQA2, HLA-A, INPP5E, C4B, C4A, YWHAB, HLA-DQB1, HLA-DQB2, HLA-F, HLA-DRB1, HLA-DRB5, AGER, RNF5

Column: Table_7.xlsx-Colon_Sigmoid-Unnamed_1
Caption: Click here for additional data file
Genes (25): NRM, BAG6, HLA-DRB5, C4A, NOTCH4, MICB, HLA-DQB2, HLA-DQA2, LST1, HLA-DRB1, C4B, HLA-DQB1, RNF123, HLA-DQA1, HLA-DMA, HLA-DOB, MST1, RBM6, GNA12, RTEL1, CDHR4, ZFP57, PSORS1C1, IP6K2, INPP5E

Column: Table_7.xlsx-Colon_Transverse-Unnamed_1
Caption: Click here for additional data file
Genes (31): C4A, HLA-F, SLC22A5, AGPAT1, THBS3, VARS2, HLA-DQA1, YWHAB, HLA-DQB1, TAP2, HLA-DMA, NOTCH4, HLA-DOB, RNF5, GNA12, MICA, RNF123, TRIM40, IP6K2, GABBR1, UBA7, MST1, MICB, HLA-DQB2, PABPC1L, HLA-DRB1, HLA-DRB5, HLA-DQA2, ZFP57, INPP5E, RBM6

Column: Table_7.xlsx-Esophagus_Gastroesophageal_Junc-Unnamed_1
Caption: Click here for additional data file
Genes (28): LY6G5B, OR2H2, IRF5, PSORS1C1, MOG, YWHAB, RTEL1, HLA-DQB1, C4A, HLA-DQA2, HLA-DMA, GNA12, HLA-DQB2, SLC22A5, GPANK1, HLA-DOB, RBM6, HLA-DRB5, NOTCH4, RNF123, HLA-DRB1, MST1, MICB, KIF21B, ZFP57, HLA-C, MICA, HLA-DQA1

Column: Table_7.xlsx-Esophagus_Mucosa-Unnamed_1
Caption: Click here for additional data file
Genes (53): TAP2, LY6G6C, HLA-DRB1, INAVA, HLA-E, YWHAB, IP6K2, PSORS1C1, IL12RB2, C4A, MST1, MICA, HLA-DQB1, HLA-DQB2, KLHDC8B, JAK2, IRF5, SLC22A5, RNF39, HLA-DQA1, POLR1H, RNF123, HLA-DOB, MICB, HSPA1L, HLA-F, INPP5E, INKA1, C4B, LY6G5B, RBM6, DAG1, NOD2, GBA1, CYP21A2, AMT, MSH5, HLA-A, HLA-DMA, ENTR1, WDR6, APEH, NOTCH4, UBA7, NICN1, TRIM31, MPIG6B, HLA-DQA2, HLA-DRB5, GNA12, ZFP57, P4HA2, CYLD

Column: Table_7.xlsx-Esophagus_Muscularis-Unnamed_1
Caption: Click here for additional data file
Genes (40): HLA-DOB, C4A, PSORS1C1, RNF5, TAP2, MICB, MUC1, AMT, HLA-DRB5, HLA-DQB1, GNA12, MOG, STMN3, RBM6, GMEB2, RNF123, ZFP57, HLA-DMA, GSDMA, IP6K2, BAG6, APEH, HLA-DQA1, PBX2, KIF21B, HLA-DRA, GABBR1, YWHAB, MST1R, OTUD3, HLA-DRB1, HLA-C, LY6G5B, MST1, HLA-DQA2, NOTCH4, MICA, ACSL6, VARS2, HLA-DQB2

Column: Table_7.xlsx-Heart_Atrial_Appendage-Unnamed_1
Caption: Click here for additional data file
Genes (26): HLA-DRB5, APOM, ZFP57, GNA12, OR2H2, MST1, HLA-A, MST1R, DAG1, RNF123, HLA-DMA, RBM6, PSORS1C1, HLA-DQB2, FCRLA, HLA-DQA1, NOTCH4, C4A, HLA-DOB, HLA-DRB1, HLA-DQA2, YWHAB, HLA-DQB1, MICA, LY6G5B, INPP5E

Column: Table_7.xlsx-Heart_Left_Ventricle-Unnamed_1
Caption: Click here for additional data file
Genes (28): RBM6, HLA-DRB5, MST1, HLA-DQA1, HLA-DRB1, MOG, HLA-DMA, ZFP57, JAK2, OR2H2, HLA-DQB1, IRF5, GPSM1, IP6K2, PSORS1C1, GNA12, HLA-DQA2, AGPAT1, RNF5, HLA-DQB2, LY6G5B, PABPC1L, ATF6B, MICA, C4A, NOTCH4, HLA-DOB, TAP2

Column: Table_7.xlsx-Liver-Unnamed_1
Caption: Click here for additional data file
Genes (18): PMPCA, HLA-F, MICA, SEC16A, TAP2, HLA-DMA, CCHCR1, HLA-DQA2, C4A, HLA-DQA1, HLA-DRB5, HLA-DOB, RNF5, HLA-DQB1, ZFP57, HLA-DRB1, HLA-DQB2, MICB

Column: Table_7.xlsx-Lung-Unnamed_1
Caption: Click here for additional data file
Genes (50): MST1, CARD9, FLOT1, APOM, GMEB2, C4B, TAP2, RBM6, RNF5, CCHCR1, C4A, UBA7, HLA-DQA1, POLR1H, HLA-A, HLA-DRB1, ADO, IP6K2, GNA12, HLA-C, MST1R, HLA-DQA2, VARS2, HLA-G, PSORS1C1, ZFP57, MICB, HLA-DQB2, LY6G5B, CYP21A2, RNF123, CLIC1, TRIM31, SFTA2, AMT, MICA, RNF39, C1orf141, PRRT1, PPP1R11, THBS3, HLA-DRB5, NICN1, YWHAB, HLA-DQB1, NOTCH4, GNAT1, GPANK1, HLA-DOB, IRF5

Column: Table_7.xlsx-Minor_Salivary_Gland-Unnamed_1
Caption: Click here for additional data file
Genes (10): C4A, HLA-DQA1, KIF21B, HLA-DQB2, HLA-DQA2, HLA-DRB1, MICA, ZFP57, HLA-DQB1, INAVA

Column: Table_7.xlsx-Muscle_Skeletal-Unnamed_1
Caption: Click here for additional data file
Genes (53): C4B, HLA-DQA2, HLA-DQB1, HLA-DRB1, APOM, GPANK1, IP6K2, YWHAB, GABBR1, NOTCH4, VWA7, ATF6B, PSMB9, HLA-DRA, CYP21A2, GPX1, HLA-C, EHMT2, LY6G5C, HLA-DRB5, HLA-DMB, NFKBIL1, HLA-DQA1, TAP2, RBM6, AGER, TAP1, DLD, ADO, INKA1, HLA-A, GPSM1, AMT, DDAH2, C4A, CYLD, BAG6, HLA-F, UBA7, SKIC2, HLA-DQB2, HLA-G, MST1R, RNF123, HLA-DOB, MICB, RTEL1, PTGER4, HLA-DMA, RNF5, MST1, TRIM26, LY6G5B

Column: Table_7.xlsx-Nerve_Tibial-Unnamed_1
Caption: Click here for additional data file
Genes (49): HLA-DQB2, WHR1, SEMA3F, GMEB2, RNF5, HLA-A, IRF5, IP6K2, ZFP57, CLIC1, LY6G5B, AGER, NICN1, CCHCR1, MICA, FNDC1, GNA12, RBM6, GPSM1, POLR1H, CYP21A2, RNF123, AGPAT1, GABBR1, PSORS1C1, AMT, PPP1R11, BTNL2, HLA-DQA2, HLA-DQA1, VARS2, ZNF365, P4HA2, APEH, NOTCH4, HLA-DRB5, MST1, UBA7, C4A, PTGER4, HLA-DOB, SLC22A5, HCN3, YWHAB, HLA-DQB1, HLA-C, HLA-DRB1, INPP5E, MICB

Column: Table_7.xlsx-Ovary-Unnamed_1
Caption: Click here for additional data file
Genes (11): ZFP57, HLA-DQA1, HLA-DQB2, HLA-DQA2, C4A, INPP5E, HLA-DOB, HLA-DQB1, HLA-DMA, HLA-C, MICA

Column: Table_7.xlsx-Pancreas-Unnamed_1
Caption: Click here for additional data file
Genes (27): HLA-DQB2, GNA12, MICA, HLA-DMA, UBA7, C4A, HLA-DQA2, TRIM31, MICB, HLA-F, HLA-C, HLA-DOB, HLA-DRB1, ZFP57, PABPC1L, ACSL6, TAP2, HLA-DQB1, RBM6, HLA-DQA1, NOTCH4, RNF123, SEC16A, PSORS1C1, RNF5, HLA-DRB5, ATP6V1G2

Column: Table_7.xlsx-Pituitary-Unnamed_1
Caption: Click here for additional data file
Genes (18): HLA-DQB1, NOTCH4, YWHAB, HLA-DOB, ZFP57, HLA-DQA2, ZGLP1, HLA-DMA, HLA-DRB5, INPP5E, C4A, STMN3, HLA-DRB1, RBM6, HLA-DQA1, MICA, HLA-DQB2, POLR1H

Column: Table_7.xlsx-Prostate-Unnamed_1
Caption: Click here for additional data file
Genes (15): C4A, HLA-DRB1, NICN1, ZFP57, HLA-DQB1, HLA-DQA2, HLA-DMA, NOTCH4, HLA-DOB, HLA-DQB2, ZGLP1, MST1, HLA-DRB5, HLA-DQA1, RBM6

Column: Table_7.xlsx-Skin_Not_Sun_Exposed_Suprapubic-Unnamed_1
Caption: Click here for additional data file
Genes (52): INAVA, ZFP57, HLA-DQA1, NPEPPS, INKA1, HLA-DRA, PRRT1, RNF5, LY6G5C, SLC22A5, MICA, HLA-DMA, FNDC1, RNF39, MST1R, UBA7, CCHCR1, CYLD, HLA-G, MANBAL, POLR1H, HLA-C, HLA-A, ATF6B, HLA-DOB, WHR1, IP6K2, HLA-DQB1, ZBTB12, NOTCH4, TRIM27, ZGLP1, C4B, LY6G5B, INPP5E, THBS3, TRIM31, MST1, CYP21A2, C4A, WDR6, YWHAB, RNF123, APEH, NOD2, GNA12, HLA-DQA2, RBM6, VARS2, MICB, HLA-DRB5, HLA-DRB1

Column: Table_7.xlsx-Skin_Sun_Exposed_Lower_leg-Unnamed_1
Caption: Click here for additional data file
Genes (55): GNA12, HLA-DRA, WHR1, AIF1, RNF39, HLA-C, TRIM27, RBM6, INPP5E, HLA-DRB5, NOTCH4, RNF5, PPP1R11, INKA1, AMT, INAVA, MICA, C4A, SYNGAP1, POLR1H, VARS2, CYP21A2, HLA-DMA, HLA-DRB1, ABCF1, OR2H2, TAP2, HLA-A, HLA-G, ATF6B, APEH, SLC22A5, PBX2, C4B, CYLD, NOD2, MST1, HLA-DOB, PDLIM4, TRIM31, HLA-DQA2, HLA-DQB2, UBA7, ZFP57, GPX1, HLA-F, HLA-DQA1, PRRT1, WDR6, SKIC2, HLA-DQB1, THBS3, AGER, MICB, LY6G5B

Column: Table_7.xlsx-Small_Intestine_Terminal_Ileum-Unnamed_1
Caption: Click here for additional data file
Genes (20): TAP2, HLA-DRB5, RPS18, HLA-DQB1, HLA-DRB1, GSDMB, MICA, HLA-DQA2, HLA-DQB2, ZFP57, BTNL2, RNF123, FLOT1, C4A, PTGER4, GNA12, RBM6, HLA-DQA1, UBA7, IRF5

Column: Table_7.xlsx-Spleen-Unnamed_1
Caption: Click here for additional data file
Genes (26): MICA, IL23R, SEMA3F, C4A, TAP2, HLA-DQB2, HLA-DRB5, HLA-DQA1, HLA-DQB1, THBS3, HLA-DOB, SLC25A28, APEH, UBA7, TNXB, POLR1H, NOTCH4, NAV1, HLA-DQA2, IP6K2, ZFP57, HLA-DRB1, GNA12, YWHAB, RBM6, RNF5

Column: Table_7.xlsx-Stomach-Unnamed_1
Caption: Click here for additional data file
Genes (26): MICA, HLA-DQA2, HLA-DQA1, HLA-DOB, HLA-DRB5, HLA-C, HLA-DQB1, APOM, IP6K2, UBA7, MICB, PABPC1L, HLA-DQB2, RNF5, NOTCH4, SEC16A, GNA12, MST1, C4A, RBM6, THBS3, HLA-DRB1, TAP2, HLA-DMA, ZFP57, PSORS1C1

Column: Table_7.xlsx-Testis-Unnamed_1
Caption: Click here for additional data file
Genes (44): INAVA, TSBP1, ENTR1, CACNA1S, INSL6, HLA-DQA2, C4B, HLA-G, APOM, MICB, RNF39, HLA-DMA, INPP5E, HLA-DOB, C4A, RBM6, RNF5, HLA-B, HLA-F, HLA-A, DLD, TRIM26, ADO, YWHAB, RTEL1, HLA-DQB1, HLA-DQB2, HLA-DRB5, C1orf141, TRIM40, TRIM31, P4HA2, CARD9, CDHR4, TAP2, LY6G5B, IP6K2, HLA-DQA1, HLA-DRB1, CYP21A2, BTNL2, TAP1, HLA-C, MICA

Column: Table_7.xlsx-Thyroid-Unnamed_1
Caption: Click here for additional data file
Genes (55): PMPCA, YWHAB, HLA-C, RNF5, POLR1H, P4HA2, RBM6, ZFP57, PPP1R11, HLA-DMB, HLA-DQA2, TOMM34, GPANK1, ENTR1, MSH5, HLA-DQA1, NICN1, WHR1, SLC2A4RG, NKX2-3, NOTCH4, HLA-DQB2, ABCF1, MICA, AMZ1, THBS3, HLA-DRB5, HLA-DMA, RNF39, SLC22A5, HLA-DQB1, PSMB9, SLC44A4, TAP2, GPSM1, IP6K2, LY6G5B, RNF123, PSORS1C1, VARS2, TRIM31, TRIM39-RPP21, AMT, RPP21, HLA-DOB, HLA-DRB1, C4A, GABBR1, MICB, INPP5E, TRIM26, FLOT1, GMPPB, MST1, PSORS1C2

Column: Table_7.xlsx-Uterus-Unnamed_1
Caption: Click here for additional data file
Genes (11): ZFP57, GNA12, HLA-DQB1, HLA-DOB, HLA-DQB2, HLA-DQA1, HLA-DQA2, INPP5E, MICA, MICB, HLA-DRB1

Column: Table_7.xlsx-Vagina-Unnamed_1
Caption: Click here for additional data file
Genes (13): HLA-DOB, HLA-DQA1, RBM6, HLA-DMA, MICA, CYP21A2, HLA-DRB1, HLA-DQB2, HLA-DQA2, ZFP57, HLA-DQB1, C4A, MICB

Column: Table_7.xlsx-Whole_Blood-Unnamed_1
Caption: Click here for additional data file
Genes (56): LY6G5B, ADO, MICA, PSMB9, UBA7, HLA-DRB1, NEU1, INPP5E, HLA-C, RBM6, CARD9, MUC1, SEC16A, SHROOM1, HLA-DQA2, RAVER1, HLA-DOB, HLA-DRB5, CYP21A2, GBA1, ZBTB12, ADAM15, HLA-A, HLA-DQB1, JAK2, ETS2, GPR25, IRF5, TRIM10, VARS2, ZFP57, C4B, MEIKIN, APEH, IP6K2, HLA-F, LST1, TAP2, MOG, C4A, GNA12, HLA-DMA, SKIC2, ENTR1, NOD2, SLC22A5, GABBR1, PBX2, POLR1H, OTUD3, LY6G5C, HLA-DQB2, HLA-DQA1, STMN3, NOTCH4, THBS3
